Gene lists read by software from the paper's tables and supplementary files (Rummagene). Names were converted to human gene symbols, whatever the organism studied; row order is not kept.

Genes (5): ALX4, GAS7, IGFBP3, SEPTIN9, TWIST1
Column: pone.0104285.s004.docx-0-Genes
Caption: **Table S2**  Primer sequences for pyrosequencing. (DOCX)  Click here for additional data file

Paper: PMC4134211
